Paper: PMC10821572
Source: Rummagene, which extracts columns of genes from supplementary tables. Genes are given as human symbols even where the study used another organism, and not in the table's order.

Column: 12967_2023_Article_4823.nxml-Table_2-immuneGene
Genes (8): CTSS, RPS19, TGFB2, ARHGDIB, SART1, PRELID1, CD24, ANXA11
